Paper: PMC11588214
Source: Rummagene, which extracts columns of genes from supplementary tables. Genes are given as human symbols even where the study used another organism, and not in the table's order.

Column: pgph.0002625.s002.pdf-0-download_this_map_and_f; pgph.0002625.s002.pdf-2-Unnamed_0
Genes (5): C5, C6, C2, C3, C4A

Column: pgph.0002625.s004.pdf-0-Unnamed_1
Genes (6): C5, C4A, C6, C7, C2, C3
